Paper: PMC3392409
Source: Rummagene, which extracts columns of genes from supplementary tables. Genes are given as human symbols even where the study used another organism, and not in the table's order.

Column: v1.xml-Table_2-Gene
Genes (9): NCOA4, AKR1C3, STAT3, HSD17B3, SULT2A1, JAK2, KLK3, NKX3-1, CYP17A1
